Paper: PMC4574608
Gene lists read by software from the paper's tables and supplementary files (Rummagene). Names were converted to human gene symbols, whatever the organism studied; row order is not kept.

Column: 12967_2015_Article_667.nxml--GeneSymbol
Caption: HGF and MET, suggesting instances in the patient population where autocrine HGF activation occurs [**1**]  The HGF signature genesFrom panel A: genes that are down-regulated only in sensitive tumors (n = 9)GPLD1NOVA2LRP5ARHGEF4F11RALDH5A1SLIT3TLR4CTSZFrom panel B: genes that are up-regulated only in sensitive tumors (n = 12)HGFAHRMFAP4DPTCOL3A1F2RL2LPXNDAB2TBC1D8BGPHNC16orf45CREB3L2
Genes (21): LPXN, TBC1D8B, COL3A1, AHR, ALDH5A1, F2RL2, TLR4, NOVA2, SLIT3, HGF, CREB3L2, CTSZ, LRP5, MFAP4, F11R, BMERB1, GPLD1, DAB2, DPT, ARHGEF4, GPHN
